Paper: PMC3652278
Gene lists read by software from the paper's tables and supplementary files (Rummagene). Names were converted to human gene symbols, whatever the organism studied; row order is not kept.

Column: v1.xml-Table_2-ID
Genes (9): C2 C3 C4A C5 C6 C7 CR1 CR2 GADD45G
